Source: Rummagene, which extracts columns of genes from supplementary tables. Genes are given as human symbols even where the study used another organism, and not in the table's order.

Genes (9): ARL2, BFSP2, CRYAA, CRYBA1, CRYBA4, CRYBB3, CRYGD, GJA3, IARS2
Column: 12886_2025_Article_3920.nxml-Table_2-Gene

Paper: PMC11853334
